Gene lists read by software from the paper's tables and supplementary files (Rummagene). Names were converted to human gene symbols, whatever the organism studied; row order is not kept.

Genes (6): SP4, SP3, SP5, SP6, SP2, SP1
Column: bioengineering-12-00089.nxml-Table_1-Code

Paper: PMC11760836
